Paper: PMC7459292
Gene lists read by software from the paper's tables and supplementary files (Rummagene). Names were converted to human gene symbols, whatever the organism studied; row order is not kept.

Column: 41598_2020_71206_MOESM2_ESM.xlsx-Sheet1-gene_name
Caption: We totally discovered **1**  Supplementary Information - Additional file 1
Genes (959): PHF5A, CARNS1, FITM2, RYBP, SDAD1, IFNAR2, TLK1, F5, MMADHC, ATL2, SMU1, SOD3, POLR2D, TOR1A, LSS, RIOK2, NGEF, ASGR1, JCAD, VAC14, OBSL1, SREBF2, CAPZA1, KRT8, IRF3, ILKAP, DENND11, PARP9, SWAP70, SGTA, PDK4, PFDN6, ZBTB16, FNIP2, NDRG2, COXFA4, TMEM101, ANKLE2, DUSP23, DLG1, ATP6V1G1, LPCAT3, ELOA, TCP1, POLR1C, TGOLN2, GPAM, MRPL42, AOX1, MAP3K5, NAMPT, PELO, UTP3, PRUNE2, CARS1, DPT, UBXN2B, RAB5B, MANF, SASH1, C1RL, RNF123, COQ8A, GOLIM4, POLR2E, TEF, NUP43, DNAJB9, NPM3, HOGA1, CCT2, JUNB, LSG1, HNRNPR, CYB5R3, GNL3, AQP8, SPTAN1, JMJD8, PLPP1, GPAA1, C4BPB, MGST1, C2orf72, PTGR1, KLF11, NUP50, TNRC6B, PPARA, SLC13A3, PSMC6, SNRPB2, FLNA, ABCG5, POLR2A, CMPK2, ARFGEF2, NR1D2, KIAA0232, TST, RBP1, SNX16, GLRX5, CLMN, RCAN1, AUP1, HADHA, RAB11B, SLC38A3, EXOSC8, AGXT, ARFIP1, DRAM1, SAFB, UBXN8, FIS1, GRINA, SAA4, UGDH, RAI14, CALU, USP9Y, SEL1L, MRPL11, PHOSPHO2, TBCA, EHD1, UBA1, BRI3BP, VDAC1, RPF2, TAPBP, ATP6V0A1, TMEM39A, CDC123, ULK1, SLC25A22, UBE2R2, FGFR2, SNAPIN, CPD, BMP1, EIF4A1, DNAJC5, MRPL33, PTPN3, CHUK, IL6ST, GMPPA, CLDN14, USF3, RNF126, L3MBTL3, HERC4, HYOU1, FAAH, GOLGA5, PCOLCE2, C2orf68, NDUFS4, SCYL2, SAP30BP, OAS2, UBB, ETNPPL, AGPAT3, CLNS1A, TUBA1A, MGLL, LDHA, PTEN, CTDSP1, PSMB3, PM20D1, ECE1, SEC61G, CRAT, OSGEP, LONP1, CRYBG1, LSM7, CMTR1, IL7, FARS2, OSMR, TMEM86B, TAT, IFI35, YWHAH, IL1RN, PEPD, TCN2, TMEM214, PDXP, TRIM25, UBE4A, NR1H4, ANXA5, RPL29, PRKAR2A, PEX19, JTB, SLC17A5, DDX46, LAMTOR1, FAABTP, FLNB, NR1I3, MYO18A, TBPL1, GOSR1, EMC3, SNRNP200, USP3, SNX7, OAZ1, MAP3K15, TPCN1, MDH2, LNX2, MED8, PDAP1, CYFIP1, CLUH, TOPORS, PLPP2, FOXO3, LIFR, MAFB, PALMD, TBCEL, ATP6V1B2, OVCA2, GLUL, DDB1, CLSTN1, ATP6V1E1, GLS2, RTF2, FBXO21, ZBP1, H6PD, SHC1, TMSB4Y, WHR1, AP3B1, FLOT1, NUPR1, KIF1B, MGST2, MOGAT1, SH3YL1, TSKU, GLT1D1, ISOC1, DNAJA2, PLXNA4, MRPS18C, ELP1, RASL10B, RBMX2, TPM2, RAB5A, AHSA1, TSC22D3, RNF8, CACFD1, ADCK5, RNF181, GLYR1, PXMP2, SMIM7, IREB2, COL4A1, CTNND1, EIF4A3, PHB1, TXNL4B, ZBTB38, CHIA, LASP1, DDX54, SDHAF4, MLST8, PPFIBP1, IST1, ECM1, AMOTL2, PSMB1, COG3, CCNDBP1, LDHD, UQCRQ, EXOSC4, KHDRBS1, B2M, ZFTRAF1, GTPBP4, MMP19, WIF1, EPN1, TMBIM1, DSP, NCOA2, BCL9L, ZNF484, UTP6, SFXN1, JAGN1, MAGEH1, NDUFB3, MGAM, GALNT1, HBQ1, EEPD1, RFNG, ABHD14B, COMMD6, SPTY2D1, TUBB6, BZW1, DHX58, IL4R, DPY30, CSNK2A2, COL3A1, RSAD2, RARS1, JAG1, RBP5, VCF1, RBFOX2, STX5, NPLOC4, ACOX1, MAOB, HACL2, IQSEC1, VAMP8, ITGAM, TMEM183A, EPSTI1, IGSF11, MOCOS, AP2M1, B3GAT2, SP5, TRIM11, ADNP, ORC6, ZBED1, GPR107, C21orf91, PER1, NT5DC1, TMEM94, SNX10, AHSG, UBR2, MRPL21, HPF1, ADHFE1, HDDC3, FBXO44, EXT1, TNS1, STOM, TAF1D, UQCR10, ADD3, SLC25A1, ERGIC3, MAL2, PEX2, DHRS7, MARF1, SRSF10, SLC25A28, OARD1, TCEAL8, NR3C1, ALDH6A1, TSNAX, EIF2S1, LYSMD3, PLSCR4, PPM1G, B3GALT5, HERC5, SCD5, NFIL3, LTA4H, KCTD20, UBR4, PIM3, TPP1, DTX3L, SLC7A2, PNPLA2, TOR3A, RBM14, CCT6A, SEMA4B, GOLGA2, INTS10, TRPC4AP, ATXN10, H1-3, SPP2, XTBD1, CHMP5, ADGRE1, SLC35E2B, SHTN1, JAKMIP2, BCL2L12, TRIM27, KHSRP, IL6R, RDH16, PCBP1, MED6, PTP4A2, LYRM4, ILDR2, CHURC1, ADD1, ARF3, RUVBL2, CCT4, THAP5, RAB24, DST, JUP, COPS5, CDPF1, HDAC11, TIAL1, FAM107A, ZBTB20, LSM14B, SERINC1, AIG1, RNF139, PPP1R1A, ACAD11, MAPKAP1, PDIA3, ACOX2, ARAF, RARA, IGFBP4, NADK, ADI1, RLF, TM9SF4, SF3A1, OAZ2, RAMAC, ACO1, CDH1, PIGR, MAGI1, ARL4D, ZNF410, SLCO2B1, PSMF1, SEC16B, C8B, SLC25A44, ZNF311, SSR2, NOP14, ITIH1, RIGI, SNX17, SLC1A1, SLC30A10, DPF2, YIF1A, GLTPD2, JCHAIN, EIF3I, WEE1, PROX1, STXBP6, MPDZ, TTC27, CASP6, SNRNP27, PARK7, WDFY3, EMC7, KLF12, BTF3L4, PDCD6, H4C11, KLHL13, HSPA13, CYP1A1, CCNL1, POLR2I, PPP2R3A, CASP4, SLC41A2, EPAS1, DHCR7, CYP2U1, BDH2, SRA1, MAGOH, PLXNB2, TENT2, FERMT2, RAB7A, MICU1, CHEK1, MAN1A1, IFIT5, SORL1, PRADC1, BACH1, SIK2, YTHDC2, BPHL, ABAT, FMO4, PYGL, ENY2, RXRA, TRANK1, CSNK1D, NSFL1C, ABLIM1, MAGI3, TGFBR2, RASSF5, CRY2, DENND2B, EP300, ARL5A, PPAT, CPT1A, TMEM9, ALAS1, NELFCD, AQP9, PHKA2, AAMP, SREBF1, SAMHD1, MESD, P4HA1, EDEM1, SF3A3, PTPN2, PLA2G12B, UBE2I, TARS1, WDFY2, UBAP2L, IRF9, MRPL27, MYDGF, ZFAND3, WHAMM, ZDHHC9, CCNI, BRK1, PSMD2, HSD17B6, GLOD4, SFT2D2, FURIN, LARP1, MDM4, B3GALT1, DYNC1H1, OSTF1, TOB2, IFIT1, KANK1, GLDC, PLIN3, CCDC93, ATP1A1, CYBB, ACTR10, RBM23, BCLAF1, ELF2, SHISA5, CD99, KPNA3, EIF2S2, TMEM254, IK, PSME1, CTDSP2, LAMC1, SMOC1, FGFR4, TFPI2, MPP1, TOB1, OSBPL1A, APMAP, PON3, CCDC85C, ING4, HEYL, TTYH2, PRKD3, CUL3, FHIP2A, RBM47, CHCHD2, TMEM268, LMO4, SLC10A1, CEP70, ZNF792, ETFRF1, PLEC, PSMC1, ARHGEF5, DBR1, CDA, TOX4, C3, ATOSA, NLN, EGFR, FAM20C, RTL5, PSME2, FOLR1, OSBPL2, HSP90AA1, OCIAD2, DHRS1, SRP14, HEXIM1, TUBA1B, ANXA7, ZNF652, ELP2, CLCC1, IDH3B, CHMP7, IFI44L, CD47, STAT1, SF3B6, F9, SLC25A25, ATF7IP, SESN3, KYAT3, TJP2, PSMD14, HSPE1, MYO5B, MX2, GOLGA3, ALDOB, SYNE1, PSMB5, UBXN4, IFIH1, PTP4A1, LIMS2, COL18A1, CYP2C18, GBA3, AOC1, PPME1, KCNJ3, PGRMC2, AR, CCT7, RNF144A, SNX9, SUMO2, ATP9A, ATF5, SLC16A12, NMRK1, H4C16, HNRNPD, TNRC6A, FAM120A, LENG1, PARP10, NOP58, ARHGEF37, IDH1, EHHADH, COPB2, ARF4, GPR137B, LAPTM4A, NIPAL3, SLC39A9, SLC2A4RG, FAT1, KCNK5, PINK1, ERGIC1, NOTCH2, NIT1, PLRG1, TECR, PIGL, HIPK2, ERH, TRIM56, DAO, TRIR, ASMTL, UBE4B, CDC42EP4, HSPA9, NOTCH1, ARL1, GNL2, HNRNPH2, PPP1R15A, SLC26A1, PSMA4, PSMD3, STIM1, TAPT1, NRCAM, IFRD1, ABHD3, PPP2R5C, PCK2, VMA12, TRIM38, CNPY4, PPM1F, DDX20, TRPM7, TMT1B, RPA1, DNAJC12, HEBP2, MRPL41, CA13, UPF1, TNFRSF1A, RORA, BAK1, TNFSF10, TRAM1, BRCC3, SLC25A20, HUWE1, TRABD, ARHGAP35, NFIA, SPRTN, SLC20A1, YIPF5, IL13RA1, CZIB, FAM43A, FNTA, LRIG1, ZC3H14, SLC38A2, TTC38, SKA2, MORF4L2, TSPAN31, PSD3, PSMA6, ACO2, MAT2A, SLC39A8, PON1, MLXIPL, SMARCC2, HDAC1, CAPRIN1, CDC37, HOMER2, PSAT1, ARPC1A, ITGB5, SLC25A39, CLCN3, TEAD2, HYCC2, SNRPD2, IL20RA, ATL3, NCOA1, ISG15, NUBP2, HGSNAT, COG4, CCL24, MRTO4, FADD, MOSPD3, COL4A2, FCHSD1, CCNY, SMC1A, PARP14, MPDU1, ATP11C, HIKESHI, PSMA7, YTHDF3, HADH, BET1, CNN1, UPP2, GCAT, TAF11, ARID1A, LRP5, SLC35D1, ZMAT2, SARDH, ESD, ATXN2, DDIT3, TAX1BP1, POLR2F, TMEM187, PCM1, MRPS34, EIF4EBP2, PANK1, DEDD2, MACF1, RAB9A, TANC1, MAPKAPK2, MYLK, CCL19, MKNK2, CLINT1, MED10, TMEM259, METAP2, MLEC, DDAH1, BAP1, PSMB4, SNAP23, PUF60, CPT2, IFI44, GPI, POLR2K, RRAS2, MGAT4B, PSMG2, NIT2, IARS1, MGRN1, XPOT, MAP4, NDUFS5, PARVA, DES, ABCB11, MORC3, ARCN1, WBP11, EIF1AX, FCF1, F11, TMED9, SIGMAR1, ABCA5, HERC6, RBKS, PARP1, KPNA4, RPA2, VANGL1, DPM1, PRRC2C, DYNC1LI2, MRPS33, ERBB2, CACYBP, DNAJC25, ASB11, ZFPL1, ATXN7L1, SNRPG, DHX8, ST3GAL2, DSC2, SLC35H1, LPIN2, TYW1, TIGD2, OGDH, EBNA1BP2, NDUFAF3, RNF5, SPARCL1, COXFA4L3, ZNFX1, LAS1L, CDC16, SS18, HYPK, DERL2, UBLCP1, GPD1, BLTP3A, TRIM6-TRIM34, DARS2, POLE3, EIF3D, ZCCHC24, ADIPOR2, AP3S2, WBP2, APC, AADAC, DDX24, RXRB, GMPS, UQCC4, SLC27A5, DLC1, CYP2E1, DCBLD2, PTPN21, HSPH1, BUD31, OSGIN1, VCL, CLTB, PRPF38B, SRPK1, TTC5, ATP5F1D, UAP1, RNF130, CDH2, DONSON, IRF7, SCYL1, CD63, PSMB6, DPYS, PPTC7, OSBPL8

Column: 41598_2020_71206_MOESM7_ESM.xlsx-Sheet1-mRNA_Gene_Symbol
Caption: total, we detected 114 protein-coding neighbors corresponding to the differentially expressed lncRNAs (Additional file **6**)  Supplementary Information - Additional file 6
Genes (76): GLTPD2, CFI, NCK2, VMO1, HSBP1, IFI44, ZNF3, GALR1, TRIM26, MINK1, PELP1, PLA2G12A, MCUB, RPS6KA2, OSGIN1, MPC1, HEATR9, FRMPD2, PHACTR4, MRS2, PATL2, ERFE, MAPK8, GPLD1, GJC3, PSMB6, OR2AE1, ALOX15, ZKSCAN1, CCL5, TRIM15, AP4M1, SCLY, IFT54, AZGP1, RRH, TRNAU1AP, ILKAP, ESPNL, ZMYND15, CCL16, C4BPA, SUV39H2, ZSCAN21, PLD2, TM4SF5, DCDC2, MCM7, TRIM69, DCLRE1C, ARRB2, IFI44L, MED11, CDNF, HES6, LARGE1, TAF15, CD55, TERB2, ALDH5A1, COPS6, CCL14, CASP6, TRIM39-RPP21, FZD4, TAF6, LRIT3, CDH13, SPG11, CXCL16, RCC1, GAR1, B2M, HSPA14, ZNF236, SFT2D1
